Gene lists read by software from the paper's tables and supplementary files (Rummagene). Names were converted to human gene symbols, whatever the organism studied; row order is not kept.

Genes (6): C6orf47 CLIC1 GPANK1 MSH5 PRB3 WHR1
Column: mmc1.xlsx-Sheet1-Unnamed_3
Caption: Supplementary data 1

Paper: PMC10250152
